Paper: PMC4977469
Source: Rummagene, which extracts columns of genes from supplementary tables. Genes are given as human symbols even where the study used another organism, and not in the table's order.

Column: srep31068.nxml--Gene
Caption: (WNT327, ID335 and ZIC236) were further determined as putative targets of the FOX TFs (**Table 2**)  FOX binding sites of (i) genes involved in mesoderm development and (ii) signalingFOXA1FOXA2FOXC1FOXD1FOXQ1EOMESMSX1ADAM19CRIP1EPHB1EPHB6FBLN2WNT3ID3ZIC2
Genes (18): NODAL, NKX6-2, FBLN2, EOMES, LBX2, CRIP1, FOXQ1, AFP, ADAM19, FOXK1, WNT3, FOXA1, MYL7, TNNC1, FOXA2, FOXD1, FOXC1, MSX1

Column: srep31068.nxml--Genes
Genes (15): FOXC1, FBLN2, EPHB6, FOXQ1, MSX1, CRIP1, FOXA1, FOXA2, ID3, ZIC2, EPHB1, WNT3, EOMES, ADAM19, FOXD1
